Paper: PMC12711380 (part 1 of 7)
Source: Rummagene, which extracts columns of genes from supplementary tables. Genes are given as human symbols even where the study used another organism, and not in the table's order.

Column: CTM2-15-e70541-s010.docx-4-IGFBP1
Genes (12): CD14 COL1A1 COL6A1 EPCAM GAPDH PDGFRA PRL PRLR SMAD2 SMAD3 TGFB1 TGFBR1

Column: CTM2-15-e70541-s010.docx-6-Primer_Name
Genes (6): ACTA2 ACTB COL1A1 IGFBP1 PRL PRR15

Column: CTM2-15-e70541-s008.xlsx-All_AMA_vs_CTR_diff_Up_Gene-GeneName
Genes (1714): A1BG A4GALT AADAC AADAT AAMDC AASS ABCA8 ABCA9 ABCB6 ABCG5 ABCG8 ABL2 ABLIM1 ACAA1 ACADVL ACCS ACE ACE2 ACO1 ACOT12 ACOT13 ACOX2 ACSS3 ACTG1 ACTR1B ACVRL1 ADAM23 ADAM32 ADAMTS1 ADAMTS12 ADAMTS15 ADAMTS16 ADAMTS4 ADAMTS5 ADAMTSL1 ADAMTSL4 ADCY1 ADCY10 ADD3 ADGRA3 ADGRB3 ADGRD1 ADGRF4 ADGRG7 ADGRL2 ADGRL3 ADGRL4 ADH1B ADH5 ADISSP ADORA1 ADORA2B ADPRHL1 ADPRM ADRA2C AEBP1 AFAP1 AFAP1L1 AGAP1 AGBL3 AGTR1 AGXT2 AHCY AHNAK2 AJAP1 AKAP12 AKAP8 AKR7A2 AKT3 ALDH1A1 ALDH1A2 ALDH1A3 ALDH1L1 ALDH1L2 ALDH3B1 ALDH7A1 ALDH9A1 ALKAL2 ALKBH2 ALLC AMMECR1L AMOTL1 AMOTL2 AMPH AMZ1 ANGPTL1 ANGPTL2 ANGPTL5 ANKFN1 ANKRD13B ANKRD30A ANKRD33B ANKRD65 ANO1 ANPEP ANXA2 ANXA5 AOC3 AOPEP AOX1 AP1S1 AP2M1 APBB1 APCDD1 APEX1 APLNR APLP2 APOD APOL1 APP AQP9 AR ARC ARF5 ARHGAP20 ARHGAP29 ARHGAP32 ARHGAP6 ARHGEF10 ARID5B ARL10 ARL14EPL ARL2 ARL4D ARMC9 ARMCX1 ARMCX2 ARSA ARSG ARSI ARSJ ASAP3 ASB15 ASPHD1 ASS1 ASTN1 ASTN2 ASXL3 ATCAY ATL1 ATL3 ATP8A2 ATP8B2 ATP9A AZU1 B3GALT1 BACE1 BAD BASP1 BCAR1 BCAS1 BCAT1 BDKRB1 BDKRB2 BEND6 BEX3 BHMT2 BICC1 BIN1 BIN3 BMAL1 BMP2 BMP4 BMP8A BMP8B BMPER BMPR1A BMX BNIP3 BOC BOD1 BOK BOP1 BPHL BRINP2 BTBD19 BTBD3 BTBD6 BYSL BZW2 C11orf91 C11orf96 C12orf57 C14orf119 C14orf132 C16orf46 C16orf86 C17orf58 C1QBP C1QTNF4 C1R C1RL C1S C1orf21 C2 C22orf23 C22orf31 C2orf81 C2orf92 C5orf34 C6orf132 C8orf82 C9 CACNA1A CACNA1C CACNA1D CACNA2D1 CACNB2 CACNB3 CADM2 CADPS CADPS2 CALCRL CALHM2 CALU CAMKK1 CAMKK2 CAMLG CAPN11 CAPN2 CARM1 CATSPERD CATSPERE CATSPERZ CAV1 CAVIN1 CAVIN2 CAVIN3 CBLN3 CBR3 CC2D2A CCBE1 CCDC102A CCDC122 CCDC13 CCDC171 CCDC184 CCDC195 CCDC28B CCDC51 CCDC68 CCDC71L CCDC74A CCDC74B CCDC8 CCDC80 CCN1 CCN2 CCN3 CCT6B CCT7 CD248 CD276 CD44 CDC42BPA CDC42BPB CDC42BPG CDC42EP1 CDC42EP2 CDC42EP4 CDC42EP5 CDC50A CDCA7 CDH11 CDHR4 CDK2AP1 CDK4 CDKL1 CDKL4 CDKN2B CDR2L CENPT CENPW CEP112 CEP126 CEP128 CEP170B CEP68 CERCAM CETN2 CFAP206 CFAP221 CFAP300 CFAP36 CFAP69 CFAP70 CFAP92 CFB CFD CFI CGA CHDH CHEK2 CHGA CHIC2 CHODL CHPF2 CHRDL1 CHST14 CHST15 CHST2 CHSY3 CIBAR1 CILP CIMAP3 CIMIP1 CKAP4 CLDN16 CLEC11A CLEC3B CLIC2 CLIC4 CLMP CLTCL1 CLVS1 CMBL CMC4 CMYA5 CNN3 CNOT12 CNPY4 CNTN5 CNTNAP4 CNTROB COL12A1 COL15A1 COL18A1 COL1A1 COL1A2 COL21A1 COL3A1 COL4A1 COL4A2 COL4A5 COL5A1 COL5A2 COL5A3 COL6A1 COL6A2 COL6A3 COLEC11 COPZ2 COQ5 CORO2A CORO2B CORO6 COX7A1 CPNE8 CPT1C CPXM1 CPXM2 CRAT CREB3L1 CRELD1 CRIP1 CRISPLD2 CRTAP CRY1 CRYM CSH1 CSKMT CSPG5 CTDSP2 CTIF CTNNAL1 CTNND2 CTSF CTTN CTTNBP2 CUX1 CXCL1 CXCL12 CXCL9 CYB561 CYB5A CYB5D2 CYBRD1 CYP11A1 CYP1B1 CYP27C1 CYP4B1 D2HGDH DACT1 DALRD3 DBN1 DCHS1 DCHS2 DCLK1 DCLK2 DCTN2 DDAH1 DDAH2 DDR2 DDX5 DECR1 DEF8 DENND2C DEXI DGKI DHDH DHRS12 DHRS4 DIAPH2 DIO2 DIP2C DKK3 DLC1 DLGAP4 DLL1 DLL3 DMGDH DMWD DNAAF5 DNAH12 DNAH7 DNAJB5 DNAJC22 DNAJC30 DNAL4 DNER DNM3 DNPEP DOC2B DOCK1 DOK6 DPCD DSEL DST DSTYK DTNA DTWD1 DTX1 DTX4 DUSP14 DUSP16 DVL1 DYNC1I2 DYNC2H1 DYNC2LI1 DYRK3 DZIP1 EBF1 EBF4 EBPL EDEM2 EDIL3 EDNRA EEF1A1 EEF1AKMT3 EEF1B2 EEF1G EEF2 EEF2KMT EEIG1 EFCAB10 EFCAB13 EFEMP2 EFHB EFHC1 EFHD1 EFNB1 EFNB2 EFS EGFR EHD1 EHD2 EIF1AX EIF3F EIF3I EIF3L EIF4EBP3 EIF5A ELFN1 ELOVL7 EMC9 EMID1 EMILIN1 EMILIN2 EML1 EMP1 EMX2 ENAH ENDOG ENKD1 ENO2 ENPEP EPB41L4A EPDR1 EPHA5 EPHA6 EPHB4 EPHX1 EPN2 ERBB2 ERI2 ERICH2 ERRFI1 ESCO2 EVA1B EVA1C EXTL2 F10 F8 FADS1 FADS2 FAM114A1 FAM162A FAM171A1 FAM171B FAM180A FAM184B FAM20C FAM219A FAM227B FAM229B FAM234A FAM240C FAM81B FAM9B FANK1 FAP FASN FASTKD3 FAT4 FAXDC2 FBLIM1 FBLN1 FBLN2 FBLN7 FBN1 FBXL2 FBXL7 FBXO17 FBXO32 FEZ1 FGD1 FGD5 FGF10 FGF2 FGF7 FGGY FH FHIP2A FHL1 FIBP FKBP10 FKBP4 FKBP9 FLNA FLRT3 FMOD FN1 FNDC4 FNDC7 FOSL1 FOXL2 FOXP2 FRMD6 FSTL1 FSTL4 FUNDC2 FZD10 FZD2 FZD4 FZD8 GABBR1 GABRA2 GABRE GADD45A GALK1 GALNT13 GANC GAREM1 GARIN1B GARNL3 GASK1A GASK1B GATA6 GCNT4 GCSH GDF11 GDF7 GDF9 GEM GFPT2 GFRA1 GFRA2 GGH GGT7 GJA9 GJB2 GLI1 GLI2 GLI3 GLIPR1 GLIPR1L2 GLIS1 GLT8D1 GNA11 GNA14 GNAI1 GNAO1 GNG11 GNG12 GNG4 GOLGA8B GOLM1 GP1BB GPBAR1 GPC1 GPC6 GPNMB GPR153 GPR161 GPR176 GPR4 GPRC5A GPRC5B GPX7 GPX8 GRB10 GREB1 GREB1L GRIA1 GRIA3 GRK4 GRTP1 GSG1 GSG1L GSN GSTA4 GSTM3 GSTM5 GUK1 GXYLT2 H1-0 HAAO HBB HDLBP HEBP1 HEBP2 HECW1 HEPH HEY2 HHAT HIC1 HIKESHI HILPDA HLA-DOB HMG20B HNRNPA1L2 HNRNPA1L3 HORMAD1 HOXA10 HOXA11 HOXA5 HOXA6 HOXD10 HOXD3 HPSE2 HS3ST2 HSD3B7 HSF4 HSPA12A HSPB1 HSPB2 HSPB6 HSPB8 HSPBP1 HSPG2 HTRA1 HTRA2 HTRA4 HYAL1 HYAL2 HYI HYKK ID4 IDI2 IFI27L2 IFITM2 IFITM3 IFRD2 IFT140 IFT22 IFT38 IFT43 IFT52 IFT57 IFT74 IFT81 IGBP1 IGF1R IGFBP2 IGFBP4 IGFBP5 IGFBP6 IGFBP7 IGSF10 IL15 IL15RA IL17D IL17RB IL17RC IL17RD IL1R1 IL36R IL6 IMPDH2 INSR INSYN2A IPO5 IQCK IQSEC1 IQSEC3 IRS1 IRS2 ISM2 ITGA5 ITGAV ITGB4 ITGB8 ITIH5 ITM2C ITPA ITPRIPL2 JAGN1 JAM2 JAM3 JAZF1 JOSD2 KANK1 KANK2 KCNAB3 KCNC2 KCNC4 KCND1 KCND3 KCNH1 KCNH3 KCNK1 KCNK15 KCNK4 KCNK6 KCNS2 KCTD11 KCTD21 KCTD8 KDELR2 KDSR KHDRBS3 KIAA0319 KIAA0513 KIAA1217 KIF13A KIF17 KIRREL1 KITLG KL KLF3 KLF9 KLHL13 KLHL21 KLHL29 KLHL4 KREMEN1 KRT19 KRT34 LAIR2 LAMA1 LAMA2 LAMB1 LAMB2 LAMC1 LAMC2 LARGE1 LARP6 LATS2 LBHD2 LCA5 LCAT LCNL1 LDB2 LDHA LDHC LDLRAD3 LGALS1 LGALS3 LGALS3BP LGALS4 LHCGR LHFPL3 LHFPL6 LIAT1 LIFR LIN7A LINGO2 LIPA LIPG LMCD1 LMOD1 LMTK3 LONRF2 LOXL2 LRGUK LRIG3 LRP1 LRP2BP LRP6 LRRC2 LRRC23 LRRC42 LRRC49 LRRC59 LRRC73 LRRC75A LRRD1 LRRN2 LRRN4CL LRSAM1 LSR LSS LTBP2 LTBP3 LTBP4 LUZP1 LXN LY6K LZTFL1 LZTS1 LZTS2 MAFF MAGEH1 MAGEL2 MAGI1 MAGI2 MAGI3 MAMDC2 MAMLD1 MAN1C1 MAP1A MAP1B MAP1LC3B MAP1LC3B2 MAP2K2 MAP3K6 MAP6 MAP7 MAP7D2 MAPK10 MAPK11 MAPK6 MAPK8IP1 MARCKSL1 MARK1 MARVELD1 MATN2 MCC MDH1B ME3 MECOM MEDAG MEIS2 MEIS3 MELTF METTL1 METTL2B MEX3B MFAP5 MFSD2A MGAT2 MGAT3 MGAT4C MGLL MGP MICA MICALL1 MICU3 MID1 MLH3 MLLT1 MLPH MMP16 MMP17 MMP19 MMP2 MMP26 MMP27 MMP7 MMUT MOB3B MOK MORN2 MOV10L1 MPRIP MPZL1 MRFAP1 MRPL23 MRPL24 MRPL40 MRPL45 MRPL51 MRPS24 MRTFA MSANTD3 MSC MST1 MSX1 MSX2 MT-ATP8 MT1E MT2A MTCH1 MTERF2 MTMR2 MTUS1 MTX1 MUC12 MUL1 MXD4 MXRA5 MXRA8 MYC MYG1 MYL3 MYL6 MYO16 MYO1C MYOF MYPN NAA60 NAALADL1 NAALADL2 NACA NACA2 NAGLU NAPRT NAT14 NAV1 NAV3 NBEAL1 NBL1 NBPF26 NBPF3 NCBP2 NCDN NCKAP1 NCOA7 NDN NDRG1 NDUFV3 NEK11 NEURL1 NFATC1 NFATC4 NFE2L1 NFE2L3 NFIB NFIL3 NFIX NFKBIZ NGFR NHSL2 NID1 NINL NKAIN3 NLE1 NLGN1 NLGN2 NLGN4X NME2 NME4 NMT2 NNMT NOB1 NOP53 NOPCHAP1 NOTCH3 NOTUM NPAS2 NPEPL1 NPIPB11 NPNT NPR1 NPR2 NPW NQO1 NR1H3 NR2E3 NR2F6 NRIP1 NRIP3 NRXN2 NSA2 NT5C3B NT5E NTAN1 NTN1 NTNG2 NTPCR NUCB1 NUDT11 NUDT6 NUMBL NXN NYAP1 NYNRIN OBSL1 OLFML1 OPN1SW OPTN ORAI3 OSBPL10 OSBPL5 OSMR OSR2 OSTC OTUD7A OVCH1 P2RY1 P3H1 P3H2 P3H3 P4HA2 P4HA3 P4HB PABPC5 PACSIN3 PAK3 PALM PALMD PALS1 PAM PANX1 PAPLN PAPPA PARD3 PARM1 PAWR PBK PBX1 PC PCBP3 PCBP4 PCDH18 PCDHA10 PCDHB12 PCDHB13 PCDHB14 PCDHB15 PCDHB2 PCDHGA5 PCGF2 PCK2 PCLO PCOLCE PCOLCE2 PCSK6 PCYOX1 PDE10A PDE5A PDE8B PDGFRB PDIA4 PDIA5 PDLIM1 PDLIM2 PDLIM4 PDPN PDZD11 PDZD2 PDZRN3 PEG3 PELI2 PEMT PEX5 PFKM PGBD5 PGLS PGM3 PGM5 PGR PHC1 PHC2 PHETA2 PHKG1 PHLDA3 PHLDB1 PHLDB2 PHYHD1 PID1 PIGZ PIK3R2 PIK3R3 PILRA PINLYP PIR PITPNM1 PJA1 PKD1 PKDCC PKLR PLA2R1 PLAC9 PLAGL1 PLAT PLBD2 PLCB3 PLCG1 PLEC PLEKHA4 PLEKHA6 PLEKHG3 PLEKHG6 PLEKHH2 PLEKHM2 PLIN2 PLIN3 PLK2 PLOD2 PLOD3 PLPP4 PLPPR3 PLPPR4 PLS3 PLSCR3 PLXDC1 PLXND1 PM20D2 PMM1 PMP22 PNMA1 PNPLA4 PNPLA7 PNRC2 PODN POGLUT3 POLR1E POLR1F POLR2J2 POLR3D POPDC1 POSTN POU2AF3 PPARA PPIB PPIC PPM1L PPP1R10 PPP1R13L PPP1R14A PPP1R14B PPP1R3C PPP4R4 PRAF2 PRDM5 PRDM6 PRDX5 PRG2 PRICKLE1 PRICKLE2 PRKCG PRKCI PRKD1 PRKG1 PRNP PROCR PROS1 PRPS2 PRPSAP1 PRRX1 PRRX2 PRSS23 PRTG PSD PSD3 PSMB5 PSMC1 PSMD8 PTCH1 PTCH2 PTGDS PTGFRN PTGR1 PTH1R PTK2 PTK7 PTMS PTN PTPN11 PTPN5 PTPRF PTPRH PTPRM PTPRN2 PTPRS PTPRU PTRH1 PTX3 PXDC1 PXDN PYCR3 PYGO1 RAB13 RAB23 RAB27B RAB32 RAB34 RAB3C RAB3D RAB7B RABGEF1 RACK1 RAI14 RALB RALGAPA2 RAMP2 RANBP3L RAP1GAP2 RASAL2 RASL12 RASSF4 RASSF9 RBMS3 RBPMS RCBTB1 RCN1 RDH10 RDH11 RDH12 RETREG1 REXO2 REXO5 RFNG RFTN1 RFTN2 RGL3 RGMA RGS16 RGS17 RGS22 RHBDF1 RHBDL2 RHOBTB1 RHOBTB3 RHOD RIC8B RIDA RILP RILPL1 RIPOR1 RIPOR3 RIPPLY2 RMDN2 RMI2 RND3 RNF144A RNF146 RNF152 RNF212 RNF227 RNF24 RNH1 ROBO1 ROR1 ROR2 RORA RORB RPL10 RPL10A RPL12 RPL13A RPL18A RPL23A RPL27A RPL29 RPL3 RPL31 RPL37A RPL4 RPL5 RPL6 RPL7 RPL7A RPL9 RPLP0 RPP40 RPS11 RPS17 RPS18 RPS2 RPS20 RPS26 RPS4X RPS5 RPS6 RPS9 RRAD RRAGA RRAGC RRAS RSPO3 RTL1 RTL8A RTL8C RUFY2 RUNX1T1 RUSC1 RUVBL2 S100A16 S100A3 S100A4 S100P S1PR2 S1PR3 SAA1 SALL1 SAMD4A SARDH SASH1 SAV1 SAXO1 SCARA3 SCARA5 SCARB2 SCGB1D2 SCGB1D4 SCGB2A1 SCGB2B2 SCRN2 SCTR SCUBE2 SDC3 SDC4 SDK1 SEC16B SEC24A SELENBP1 SELENON SELENOV SELENOW SEMA4B SEMA5A SEPTIN5 SEPTIN8 SERF1A SERPINB10 SERPINB6 SERPIND1 SERPINE2 SERPINE3 SERPINF1 SERPINH1 SERTAD1 SESN2 SEZ6L2 SFRP2 SFRP4 SGCB SGIP1 SGMS2 SH2B2 SH2D4B SH3D19 SH3PXD2A SH3PXD2B SH3RF3 SHC1 SHC3 SHISAL1 SHOX2 SHROOM1 SHROOM4 SIAE SIDT2 SIN3B SIRAL2 SIX2 SIX5 SLAIN2 SLC12A4 SLC13A4 SLC16A1 SLC16A4 SLC22A2 SLC22A3 SLC22A4 SLC24A1 SLC24A3 SLC25A19 SLC25A34 SLC25A37 SLC25A6 SLC2A10 SLC2A4RG SLC2A5 SLC35E2B SLC37A3 SLC39A14 SLC41A1 SLC41A2 SLC4A3 SLC5A10 SLC6A13 SLC9A1 SLCO5A1 SLIT2 SMAD1 SMARCA1 SMARCD3 SMIM10 SMN2 SMO SMTN SNAI2 SNAP25 SNAP91 SNED1 SNX21 SNX32 SNX33 SNX7 SOAT2 SOBP SOCS3 SOD2 SOD3 SORBS2 SORD SOX12 SOX4 SOX5 SP5 SPAG6 SPARC SPARCL1 SPART SPATA18 SPATA7 SPATC1L SPATS2 SPIN2B SPINK5 SPMIP6 SPOCK1 SPON1 SPON2 SPP1 SPSB1 SPTBN1 SPTSSA SRD5A1 SRPX2 SRRM3 SSC5D SSPN SSR3 ST3GAL4 ST6GALNAC4 ST6GALNAC5 ST6GALNAC6 STAR STARD13 STARD5 STEAP1 STEAP1B STEAP4 STK25 STK3 STKLD1 STMN3 STOML1 STON1 STON1-GTF2A1L STRA6 STUM STX10 SUGT1 SULF2 SVEP1 SVIL SYDE1 SYN1 SYN3 SYNE1 SYNGAP1 SYNPO2 SYT2 SYTL4 TACR2 TAF13 TAF4B TAFA5 TANC1 TAS2R1 TAX1BP3 TBC1D16 TBC1D19 TBC1D23 TBC1D2B TBC1D8 TBC1D8B TBC1D9B TBX2 TBX3 TBXA2R TCEA2 TCEAL7 TCEAL8 TCEAL9 TCF7 TCF7L1 TCF7L2 TCTN1 TDRD12 TEAD1 TEAD4 TENM2 TENM3 TFAP2C TGFB1I1 TGFB3 TGFBI TGFBR3 TGM2 THAP2 THBS2 THBS3 THG1L THSD4 TIGD5 TIMM13 TIMM21 TIMM22 TIMP1 TIMP3 TINCR TJP1 TLE1 TLL2 TM2D2 TMBIM1 TMC1 TMC3 TMEM132C TMEM196 TMEM198 TMEM212 TMEM220 TMEM232 TMEM263 TMEM37 TMEM42 TMEM44 TMEM45A TMEM63B TMEM8B TMEM9 TMPRSS9 TMT1A TMTC1 TNC TNFAIP6 TNFRSF1A TNIP2 TNS1 TNS4 TNXB TOB1 TOP1MT TOX2 TP53I3 TP53INP2 TPBG TPM2 TPO TPT1 TRABD2B TRAF3IP2 TRAF7 TRAM2 TRIB1 TRIM2 TRIM25 TRIM32 TRIM47 TRIM7 TRIM72 TRIO TRIOBP TRIP6 TRMT11 TRMT5 TRNP1 TRO TRPC1 TRPC4 TSBP1 TSHR TSHZ2 TSHZ3 TSKS TSKU TSLP TSNAXIP1 TSPAN18 TSPAN3 TTC28 TTC6 TTLL3 TTPAL TUBB2A TUBB3 TUBB4B TUBB6 TULP2 TULP3 TUSC1 TWIST1 TWIST2 TWSG1 TXN TXNDC5 TXNRD1 UACA UAP1 UBTD1 UBTD2 UBXN6 UCHL1 ULK1 ULK4 UNC119B UNC80 UPK3BL1 URGCP USP13 USP40 USP54 UST VAMP5 VASN VAT1 VCAM1 VCAN VCF2 VCL VCP VEGFC VEGFD VGLL3 VIM VSTM4 WASL WDR13 WDR17 WDR18 WDR41 WDR45 WDR54 WFDC3 WHR1 WIPI1 WNT2 WNT5B WT1 WTIP WWTR1 XPNPEP2 XPOT YAP1 YARS2 YBX3 ZBED3 ZBTB16 ZBTB47 ZBTB7C ZBTB8A ZC3HAV1L ZCCHC24 ZDHHC11 ZEB1 ZFHX4 ZFPM1 ZFPM2 ZFTA ZFYVE9 ZHX1 ZMIZ1 ZNF239 ZNF358 ZNF385A ZNF385D ZNF429 ZNF462 ZNF503 ZNF516 ZNF521 ZNF580 ZNF581 ZNF608 ZNF667 ZNF670 ZNF774 ZNF844 ZNF862 ZNF880 ZNF90 ZNHIT1 ZNRF3 ZPR1 ZSCAN18 ZSWIM5 ZSWIM7

Column: CTM2-15-e70541-s008.xlsx-FB_AMA_vs_CTR_diff_Down_Gene-GeneName
Genes (1440): ABCC8 ABCC9 ABHD12B ABI1 ABI3BP ABLIM2 ACACB ACAT2 ACKR1 ACKR3 ACKR4 ACOT11 ACP5 ACP6 ACSM6 ACSS1 ACTA2 ACTG2 ACTN1 ACTR3C ACVR1C ACY3 ADAM33 ADAMTS17 ADAMTS19 ADAMTS3 ADAMTS6 ADAMTS8 ADAMTS9 ADAMTSL3 ADARB1 ADCY2 ADGRG2 ADGRG6 ADGRL1 ADH1C ADH4 ADIRF ADRA1B AFF1 AFF2 AFF3 AGA AGAP5 AGK AGMO AK4 AK5 AKAP6 AKAP7 ALDH5A1 ALYREF AMBP AMOT AMY2B ANG ANGPTL4 ANK3 ANKDD1B ANKRD29 ANKRD39 ANKRD7 ANKUB1 ANO4 ANTXR2 ANXA10 ANXA13 AP3B2 APBA1 APBB2 APOA1 APOC1 APOC3 APOLD1 AQP3 ARAP3 AREG ARG1 ARHGAP10 ARHGAP28 ARHGEF25 ARHGEF26 ARL5B ARL9 ARSD ARSL AS3MT ASAH2B ASPM ASPN ATAD3C ATAT1 ATF6B ATF7IP2 ATG9B ATOH8 ATP11A ATP13A3 ATP2B3 ATP2C2 ATRIP ATRNL1 ATXN1 ATXN7L1 AUH AVPR1A AXDND1 BABAM2 BACE2 BAG3 BAMBI BBS5 BCAR3 BCL11A BCO2 BDH1 BGLAP BLTP3A BOLA3 BORCS7 BPIFA2 BRINP1 BRSK2 BST1 BST2 C10orf143 C11orf86 C16orf89 C19orf18 C1QL1 C1QTNF6 C1QTNF7 C1orf21 C1orf226 C1orf35 C2CD4B C3 C3orf70 C4BPA C4orf33 C4orf36 C6orf58 C7 CA12 CA4 CAB39 CAB39L CABCOCO1 CACNA1G CACNA1H CACNA2D3 CALD1 CALML4 CAMK2N1 CAMP CAP2 CAPS2 CARHSP1 CARMIL1 CASS4 CBL CBR4 CC2D2B CCDC125 CCDC169 CCDC170 CCDC180 CCDC196 CCDC3 CCDC34 CCDC6 CCDC71 CCDC73 CCDC85A CCDC85B CCDC9B CCL13 CCL14 CCL2 CCL21 CCL23 CCL28 CCL8 CCNH CCNQ CCSER1 CCZ1B CD1D CD36 CD52 CD7 CD79B CDA CDC7 CDH13 CDH20 CDH26 CDH3 CDK18 CDK5RAP2 CDKL2 CDKN1C CDKN2C CDSN CEACAM1 CECR2 CELSR1 CENPK CEP120 CEP70 CERS4 CERS6 CFAP20DC CFAP91 CFH CGREF1 CHCHD5 CHIC1 CHMP1B CHRD CHRM5 CHRNA5 CHST1 CHSY1 CHUK CIART CIB4 CKB CKMT2 CKS2 CLCF1 CLDN10 CLDN18 CLDN20 CLDN3 CLDN4 CLDN5 CLEC12A CLEC14A CLEC2D CLEC4A CLIC5 CLMB CLN6 CLNK CLSTN2 CLTRN CMC1 CMPK2 CNGA1 CNKSR2 CNN1 CNN2 CNR1 CNTN4 CNTNAP2 CNTNAP3B COG6 COL16A1 COL19A1 COL24A1 COL25A1 COL26A1 COL27A1 COL4A3 COL4A4 COL4A5 COL4A6 COL6A6 COMMD10 COXFA4L2 COXFA4L3 CPA1 CPE CPEB1 CPEB4 CPED1 CPLX1 CPM CPNE4 CPS1 CPXM2 CR1 CRB1 CRB2 CRIP2 CRMP1 CRY2 CRYBG3 CRYGN CSDC2 CSMD1 CSMD2 CSPG4 CSRNP3 CSRP1 CST11 CST7 CTDSPL CTNNA3 CTSD CX3CL1 CXCL13 CXCR3 CYB5R2 CYP27A1 CYP39A1 CYP3A5 CYP7B1 DAAM1 DAAM2 DAB1 DAB2IP DAGLA DBNDD2 DCPH1 DDX60 DEFB124 DENND5B DEPDC1B DEPDC4 DEPP1 DEPTOR DES DGCR6 DGKB DGKE DGKQ DIO3 DIPK2B DIRAS1 DIRAS2 DISP1 DIXDC1 DLEC1 DLEU7 DLG5 DMD DMKN DNAH11 DNAH14 DNAH6 DNLZ DNMBP DOCK4 DOCK5 DOCK9 DPF1 DPH6 DPP6 DPY19L1 DPY19L2 DRC11 DRC12 DRICH1 DRP2 DSG2 DSG3 DTX3 DUSP15 DYNC2I1 DZIP1L ECHDC3 ECT2L EDARADD EGR4 EHBP1 EIF4E3 ELAPOR2 ELF3 ELN ELP5 EMCN ENHO ENO4 ENOX1 ENPP3 ENTPD5 ENTREP1 EOMES EPB41L4B EPCAM EPHA2 EPHA3 EPHA6 EPHA7 EPHB6 EPM2A EPOP EPSTI1 EPYC ERBB3 ERF ERG28 ESR1 ESYT3 ETS2 ETV1 ETV3 EXOSC8 F2RL2 F3 FAAH2 FABP4 FABP5 FAM107A FAM110D FAM135A FAM13B FAM162B FAM169A FAM185A FAM199X FAM20A FAM221A FAM228A FAM240B FAM43A FAM53C FAM90A1 FANCB FAT1 FBLL1 FBLN5 FBN2 FBP1 FBXL22 FBXL7 FBXO10 FBXO16 FBXO27 FERMT1 FGFR2 FHIT FHL2 FHOD3 FIGN FIGNL1 FILIP1 FILIP1L FJX1 FKBP1B FLRT2 FLRT3 FMNL2 FNDC3A FOXO1 FOXRED2 FREM1 FRMD3 FRMD4B FRMPD4 FRY FST FSTL3 FUOM FXR2 FXYD3 FXYD6 GAL GALNT17 GALNT18 GARNL3 GAS7 GBP1 GCOM1 GGT5 GHR GIMAP6 GIPC2 GKAP1 GLB1L2 GLB1L3 GLRB GMFG GNB5 GNG7 GNGT1 GNGT2 GOLGA6L10 GOLGA6L9 GOLGA8M GOLGA8O GPC4 GPHRA GPLD1 GPM6B GPR137C GPR155 GPR173 GPR174 GPR22 GPR27 GPSM3 GPX3 GRAMD2B GRB10 GREM2 GRIA4 GRIK1 GRIN2D GRIP2 GRK3 GRK5 GRM7 GSTCD GSTO2 GTF2H2 GTF2IRD1 GTF2IRD2 GUCA1B GULP1 GXYLT2 GZMH HACD1 HAP1 HAS2 HAT1 HCST HDAC4 HDAC9 HDHD3 HEATR3 HERC6 HES4 HIBADH HIF3A HIP1 HLF HOMER1 HOMER2 HOXB3 HOXB4 HOXD11 HS6ST2 HSD17B14 HSD17B6 HSD17B7 HSPA1A HSPA1B HSPA6 HSPB7 HSPD1 HSPE1 HSPH1 HTR2A HTRA3 ICA1L ID1 ID3 IER3 IFFO2 IFI27 IFI44 IFI44L IFI6 IFIT1 IFNAR2 IFT27 IFT54 IFT80 IGF1 IGF2 IGF2BP2 IGFBP1 IGFBP3 IGFBPL1 IGHMBP2 IGSF5 IHO1 IL1R2 IL21R IL33R IL34 IL5RA IMMP1L IMPA2 INAFM1 INAFM2 ING1 INMT INPP4B INTS6 INTS7 IP6K3 IPCEF1 IQCJ-SCHIP1 IQCN IRAG1 IRF7 ISG15 ISLR2 ITGA1 ITGA3 ITGA9 ITGAD ITGB7 ITGBL1 ITPKB ITPKC ITPR1 ITPRIP JHY JPH1 JPH2 JPH4 KALRN KANK3 KAZN KBTBD3 KBTBD7 KCNB1 KCND2 KCNE3 KCNIP4 KCNJ12 KCNJ8 KCNK12 KCNMA1 KCNMB1 KCNMB2 KCNMB4 KCNT2 KCTD1 KCTD8 KDM3B KHDRBS2 KIAA1210 KIAA1549 KIF18A KIF21B KIF26B KIF6 KIF7 KIR2DL4 KIR3DL1 KLF12 KLF2 KLHL23 KLHL26 KLK8 KLRB1 KLRC1 KLRC3 KLRD1 KNDC1 KNOP1 KPNA1 KRT17 KRT18 KRT23 KRT81 LAG3 LAMA3 LAMA4 LAMP5 LAYN LBR LCLAT1 LDLRAD4 LDOC1 LEF1 LEFTY2 LFNG LGI2 LGR4 LHFPL4 LILRB3 LIMA1 LIMCH1 LIMS2 LIN7B LIX1L LMO3 LONRF1 LPAR1 LRCH2 LRFN5 LRIG1 LRMDA LRP1B LRP5 LRP8 LRRC1 LRRC15 LRRC19 LRRC34 LRRC61 LRRC63 LRRC69 LRRC7 LRRC8B LRRC8C LRRFIP1 LRRIQ1 LRRTM3 LSAMP LSMEM1 LTBP1 LTBR LY6E LY6G5B LYNX1 LYPD2 MACROD1 MACROD2 MACROH2A2 MAJIN MAML3 MAOA MAOB MAP3K5 MAP4K3 MASP1 MAST4 MBLAC1 MCAM MCU MDK MDN1 MED12L MEF2A MEGF9 MEIS1 MESP1 MEST METTL27 MEX3A MFAP2 MFAP4 MFSD8 MICAL2 MICAL3 MICU1 MINDY2 MINDY4 MIPEP MITF MIX23 MLC1 MME MMP11 MMP23B MMP9 MOCOS MORN1 MORN4 MOSPD2 MOXD1 MPDZ MPP3 MPPED2 MPV17L MRAP MRGPRF MRPL33 MSRB3 MT1A MT1X MTBP MTCL1 MTLN MTREX MUC1 MUC16 MVB12B MX1 MYEF2 MYLK MYLK3 MYO10 MYO1D MYOCD MYRIP MZB1 MZT1 NAA11 NAALAD2 NALF1 NARS2 NBPF1 NBPF10 NBPF14 NBPF15 NBPF9 NCAM2 NDNF NDRG4 NDUFS2 NEB NEBL NEDD4 NEO1 NEXN NFASC NFKBID NFKBIE NGF NHERF2 NHLRC3 NHS NIBAN1 NID2 NINJ1 NKAIN1 NKD1 NKG7 NLGN4X NME9 NMNAT3 NOL4L NOS1AP NOVA1 NOXRED1 NPAS3 NPC2 NPHP3 NPIPB12 NPR3 NR1D1 NR2F1 NR4A3 NRG2 NRXN1 NUAK1 NUAK2 NUDT10 NUDT16 NUDT2 NXT1 OAS3 OCIAD2 OCLN ODAD3 ODF2L OPHN1 OPRM1 OR3A2 ORC3 OSGIN2 OSM P2RY1 P2RY8 PABPN1 PACRG PACRGL PAFAH1B3 PAGE4 PAK1 PALLD PAQR5 PARD3B PARD6G PARN PARP10 PARPBP PARVA PCBD1 PCDH10 PCDH7 PCDH9 PCDHB16 PCNX4 PCSK1 PCSK1N PCSK7 PDCD7 PDE1A PDE3A PDE4B PDE4C PDE4D PDE7B PDGFD PDGFRA PDGFRL PDK4 PDLIM7 PDSS1 PDZK1 PDZK1IP1 PEG10 PELI3 PENK PER3 PEX11A PEX11B PEX6 PFKP PHACTR3 PHACTR4 PHF21B PHKA1 PICK1 PIEZO2 PIK3C2G PIM3 PKHD1 PKP2 PKP4 PLA2G2A PLA2G7 PLAC8L1 PLCD4 PLCL1 PLCXD1 PLCXD3 PLD1 PLD6 PLEKHA5 PLEKHG4B PLEKHH2 PLET1 PLIN1 PLK3 PLPP1 PLPP6 PLTP PLXNA4 PLXNC1 PNCK PNMA8A PODNL1 POLB POLG2 POLR2K POLR3GL PPARG PPDPF PPFIA2 PPFIA3 PPFIBP1 PPM1H PPP1R13B PPP1R14A PPP1R15A PPP1R21 PPP1R2C PPP1R42 PPP2CB PRDM5 PRELID2 PREX2 PRG4 PRIMA1 PRKAA2 PRKAR2B PRKD1 PRKG2 PRL PRLR PRMT9 PROSER2 PROX1 PRR15 PRR16 PRR5 PRR5L PRRG4 PRSS12 PRSS3 PRXL2A PRXL2B PSORS1C1 PTCHD1 PTGDR PTGER3 PTMA PTP4A1 PTP4A3 PTPN13 PTPN21 PTPRD PTPRG PTPRK PTPRZ1 PWWP3B PXDNL PXYLP1 PYCR1 PZP RAB11FIP1 RAB18 RAB26 RAB31 RAB33A RAB40A RABL2A RAC2 RAC3 RAI2 RALGPS2 RAMP3 RANBP17 RAPGEF3 RARB RARRES1 RARRES2 RASD1 RASGRP2 RASL10B RAVER2 RBBP8 RBFOX1 RBKS RBM11 RBM24 RBM38 RBP1 RBP4 RCAN2 REEP6 RELCH RELN REM1 REN RERG RFC3 RFXAP RGCC RGL1 RGMB RGN RGPD1 RGPD2 RGPD8 RGS10 RGS11 RGS14 RGS2 RGS4 RGS6 RGS7 RHOJ RHOU RIC3 RIGI RIMBP2 RIOX2 RIPOR2 RND2 RNF115 RNF122 RNF150 RNF152 RNF180 RNF212B RNF32 RNF39 RNFT2 ROBO2 RPH3AL RPL36AL RPRM RSAD2 RSPH6A RSPO1 RTKN2 RUFY4 RUMY2 RXFP1 RYR2 S100A1 S100B SAMD11 SAMD14 SAMD5 SAMD9L SAP30BP SAPCD1 SAT1 SAXO6 SCARB1 SCFD2 SCG5 SCIN SCMH1 SCN11A SCN3B SCN5A SCN8A SCYL3 SDC1 SDR42E1 SEC11C SECISBP2 SECTM1 SEL1L3 SELE SEMA3A SEMA3B SEMA3F SEMA4A SEMA4G SEMA6A SEMA6D SEMA7A SERPINA3 SERPINE1 SERPING1 SERTAD4 SERTM2 SETMAR SF3A2 SGCE SGCZ SH3BGR SH3BP4 SHANK2 SHISA6 SHISAL2A SHLD3 SHROOM3 SHTN1 SIDT1 SIGLEC7 SIK2 SIRAL1 SLC10A1 SLC15A5 SLC16A12 SLC16A14 SLC16A9 SLC19A1 SLC1A1 SLC22A13 SLC22A15 SLC24A3 SLC25A17 SLC25A21 SLC25A23 SLC25A27 SLC25A4 SLC26A8 SLC27A6 SLC29A1 SLC2A12 SLC2A8 SLC35D1 SLC35F1 SLC38A4 SLC39A4 SLC45A1 SLC45A3 SLC46A3 SLC47A1 SLC60A2 SLC68A1 SLC6A6 SLC7A2 SLC9C2 SLCO4A1 SLFN13 SLFN5 SLFNL1 SLIT3 SLITRK4 SLPI SMAD6 SMAD9 SMARCB1 SMC4 SMCO3 SMIM1 SMIM3 SMIM30 SMIM41 SMOC2 SMOX SMTNL2 SMYD2 SMYD3 SNCA SNCAIP SNCG SNORC SNTG2 SNX25 SORBS1 SORCS1 SORT1 SOX6 SPAAR SPACA6 SPAG1 SPATA13 SPATA22 SPATA33 SPATA6L SPATC1 SPDYA SPDYE2 SPDYE5 SPECC1L SPEG SPHK1 SPIDR SPINK2 SPINT1 SPMIP4 SPTLC3 SREBF2 SRGAP2B SRGN ST3GAL5 ST6GAL2 ST6GALNAC3 ST8SIA1 ST8SIA4 STAB2 STAC2 STAMBPL1 STEAP2 STEAP3 STK33 STOX2 STX12 STXBP6 STYXL1 SUCO SUFU SUGCT SULT1A1 SULT1C2 SULT1C4 SULT4A1 SUSD6 SYN3 SYNDIG1 SYNGR2 SYNPO SYNPO2 SYT1 SYT14 SYTL5 TACR1 TACSTD2 TAF7L TAFA2 TAGLN TANC2 TARS3 TASP1 TBL1X TCEAL4 TCIM TDRD6 TEAD1 TEF TEK TENM4 TESC TFAP2E TFB1M TFF3 TFPI2 TGFBR1 TGFBR3L TGIF2 TGM1 TH THAP6 THBS1 THEM4 THSD1 THSD7A TICRR TINAGL1 TLCD2 TLCD5 TLE6 TLN2 TM4SF1 TM7SF2 TMEFF1 TMEM108 TMEM121 TMEM132A TMEM158 TMEM161B TMEM163 TMEM164 TMEM167A TMEM191C TMEM200A TMEM200B TMEM238 TMEM255B TMEM47 TMEM50B TMEM59L TMEM62 TMEM88 TMEM97 TMPRSS11A TMPRSS11D TMTC2 TNFAIP2 TNFAIP3 TNFRSF18 TNFRSF19 TNFRSF21 TNFRSF4 TNFRSF6B TNFRSF8 TNFSF13B TNMD TOGARAM2 TOM1L1 TPD52 TPM1 TPTE2 TRAF4 TRAK1 TRAPPC13 TRERF1 TRHDE TRIB2 TRIM17 TRIM66 TRIM67 TRMT2B TRMT61A TRMT9B TRPC6 TRPM3 TSC22D3 TSEN2 TSPAN32 TSPAN9 TSSK3 TSTD1 TUB TULP4 TUNAR TXLNB TYRO3 TYROBP UBE2QL1 UBE3D UNC13B UNC5B UNC5C UNK UPP1 UPP2 UQCC2 URB2 USP2 USP28 UTS2 UTS2B VAMP1 VEZT VIPR2 VPS45 VWCE WASHC1 WBP2NL WDR27 WEE1 WHRN WIPF1 WIPF3 WNK3 WNT3 WNT3A WNT4 WNT5A WNT6 WNT9A WTAP WWC1 XCL2 XKR6 XRCC4 YBEY YJEFN3 ZBP1 ZC2HC1B ZDBF2 ZDHHC1 ZDHHC12 ZDHHC21 ZFAND2A ZFP36 ZFP36L1 ZMAT1 ZNF10 ZNF112 ZNF124 ZNF177 ZNF215 ZNF320 ZNF33B ZNF346 ZNF385D ZNF395 ZNF404 ZNF415 ZNF417 ZNF418 ZNF428 ZNF519 ZNF528 ZNF554 ZNF559 ZNF573 ZNF578 ZNF587 ZNF589 ZNF594 ZNF600 ZNF618 ZNF620 ZNF676 ZNF682 ZNF683 ZNF703 ZNF704 ZNF711 ZNF714 ZNF718 ZNF730 ZNF732 ZNF736 ZNF772 ZNF782 ZNF79 ZNF793 ZNF813 ZNF814 ZNF883 ZNF93 ZNHIT6 ZRSR2 ZSCAN23 ZSCAN25 ZSWIM9 ZWINT

Column: CTM2-15-e70541-s008.xlsx-FB_AMA_vs_CTR_diff_Up_Gene-GeneName
Genes (422): ABCB1 ABCG8 ABL2 ACAA2 ACADVL ACE ACE2 ACOXL ACSL1 ADAM23 ADAMTS16 ADAMTS4 ADAMTS5 ADCY4 ADGRD1 AEBP1 AGTR1 AHNAK2 AIF1 AJAP1 AKAP8 ALDH9A1 ALKAL2 AMPH ANGPTL2 ANKRD30A ANPEP ANXA5 AOX1 APLP2 APOD ARAP2 ARHGAP18 ARHGAP30 ARHGAP45 ARL4C ARL4D ARL8B ASTL ATP6V1C2 ATP6V1D ATP9A BCAS1 BCAT1 BDKRB1 BIN1 BMP8B BTN3A2 C11orf91 C1orf56 C2 C3AR1 CALM1 CAMK4 CATSPERD CATSPERZ CAVIN3 CBLN3 CCBE1 CCDC68 CCDC80 CCL4L2 CCNJL CD109 CD300A CD44 CD69 CD86 CD9 CD93 CDKL4 CDKN1A CENPF CEP128 CFD CGA CHKB CHMP2B CHRDL1 CHRNB4 CHST15 CHST2 CILP CIMAP3 CIMIP1 CLEC2B CMYA5 CNOT8 CNTNAP4 COL15A1 COL18A1 COL1A2 COL21A1 COL6A1 COL6A3 COQ5 CORO6 CPNE8 CPT1C CRIP1 CRYM CSH1 CTNND2 CTSL CTTNBP2 CX3CR1 CXCL1 CXCL16 CXCL9 CYP1B1 CYP4B1 DAPK1 DCLK1 DDIT4 DEFB1 DENND2D DGKI DLL1 DLL3 DOCK2 DTHD1 DTX4 DUSP10 DUSP16 DUSP6 EDEM2 EDIL3 EFCAB13 EFHB EFNB1 EIF4H EIF5 EMC9 EMID1 EMILIN2 ENTPD1 EPB41 EPB41L3 EVI2A F13A1 FADS2 FAM20C FAM240C FASLG FBLN1 FCGR2A FGF10 FGR FMOD FN1 FNDC3B FNDC4 FOXP2 FPR3 GALNT6 GARIN1B GASK1B GAST GATD3 GBGT1 GFOD1 GFPT2 GGH GIMAP1 GIMAP4 GIMAP7 GJB2 GLIS1 GNG4 GOLGA8B GP1BB GPBAR1 GPC6 GPR34 GPR4 GRIA3 GSN GZMA HAUS4 HAVCR2 HEBP2 HERPUD1 HEY2 HILPDA HK1 HLA-DQB1 HLA-DQB2 HLA-DRB5 HNRNPC HORMAD1 HPSE2 HS3ST6 HSD3B7 HSPBP1 IFITM2 IFITM3 IFNG IGFBP5 IGFBP6 IGFBP7 IKZF3 IL10RA IL2RG IQSEC1 ISM2 ITGA4 ITGAL ITGAV ITGAX JAM2 KCNK1 KCNK15 KCNQ1 KCNQ3 KDELR2 KIAA0040 KIAA0319 KIR2DL3 KL KRT34 LAIR2 LAMB2 LAMC2 LAP3 LAPTM5 LDHA LHCGR LIAT1 LMNB1 LOXL2 LTBP4 LY6K LY86 LYZ MAFF MAGEL2 MAMDC2 MAP1LC3B MAP1LC3B2 MAP7 MAPK6 MATN2 MCF2 MED13 MEDAG MFAP5 MFNG MFSD2A MGAT4C MGLL MLPH MMP17 MMP7 MS4A4A MSC MSR1 MST1 MSX1 MSX2 MT-ATP8 MT1G MT2A MTSS1 MXRA5 MYPN NACA2 NAIP NAV1 NCKAP1L NDN NDUFV3 NFATC1 NINJ2 NMRK1 NMT2 NOTUM NPEPL1 NRIP1 NRIP3 NTAN1 NUFIP2 OGN OPTN OS9 OVCH1 OXNAD1 P2RY13 P4HB PAK3 PAPSS2 PBK PCDHB14 PCSK6 PCYOX1 PDE8B PEAK1 PELI2 PGBD5 PHF24 PHKG1 PHLDA3 PHYHIPL PIK3CD PIK3CG PIK3R6 PILRA PKDCC PKM PLAC9 PLAU PLCG2 PLXDC1 POLR2J2 POSTN PPP1R10 PRDM6 PRDX5 PRG2 PRNP PROCR PROK1 PSTPIP1 PTGDS PTPN5 PTX3 PWP2 PXDC1 PXDN RAB27B RAB34 RAB7B RAPGEF5 RASAL3 RASGRF2 RASSF2 RASSF4 RASSF5 RDH12 RFTN1 RGS16 RHBDL2 RHOD RIPPLY2 RNASE1 RNF125 RNH1 RPS20 RRAD RRAGC RSPO3 RUNX3 SARDH SCARA5 SCGB1D2 SCGB1D4 SCGB2A1 SCUBE2 SDK1 SEC24A SELENOV SERPINB10 SERPINE2 SFRP2 SFRP4 SGMS2 SH2D4B SH3BGRL3 SH3D19 SIRAL2 SLA2 SLC16A1 SLC2A5 SLC35E2B SLCO2B1 SLCO5A1 SMN2 SMURF2 SOCS3 SPARCL1 SPATA18 SPINK5 SPOCK1 SPON2 SPP1 SRD5A1 SSC5D STAB1 STON1-GTF2A1L SYK TAX1BP3 TBC1D23 TBXA2R TEC TES TEX14 TGFBR3 THBS2 THEMIS THSD4 TIMP1 TMEM196 TMTC1 TNIK TNXB TPT1 TRIM25 TTN TUBB2A TYMP UBTD2 VAMP5 VAV1 VGLL3 WAS XG ZBTB7C ZEB2 ZFHX4 ZFPM1 ZNF844 ZNF880 ZPR1
